Source: Rummagene, which extracts columns of genes from supplementary tables. Genes are given as human symbols even where the study used another organism, and not in the table's order.

Genes (1132): AACS, AAK1, AAR2, AASS, AATF, ABCC1, ABHD16A, ABHD17A, ABR, ACAD9, ACADM, ACBD3, ACBD5, ACE2, ACSL3, ACSL5, ACTB, ACTN2, ACTN4, ADA, ADAM9, ADAMTS1, ADAMTSL3, ADD3, ADK, ADNP, AFDN, AGAP1, AGAP3, AGFG1, AGO2, AGPS, AHNAK, AKAP8, AKAP8L, AKAP9, ALB, ALDH3A2, ALG11, ALG5, ALG8, ALYREF, ANAPC1, ANKLE2, ANKRD11, ANKRD17, ANO6, ANPEP, AP1G1, AP1M1, AP2A2, AP2M1, AP3B1, APBA3, APBB2, APOBEC3C, APOBEC3F, APOBEC3H, APOBR, ARAP1, ARF6, ARFGAP1, ARFGAP2, ARFIP1, ARHGAP1, ARHGAP35, ARHGAP5, ARHGDIB, ARHGEF18, ARL4D, ARL6IP6, ARPIN, AS3MT, ASAP1, ASCC3, ASPSCR1, ATAD2B, ATE1, ATF5, ATF6, ATG2B, ATP13A3, ATP1B1, ATP2B4, ATP5MG, ATP6AP1, ATP6V1A, ATP6V1G1, ATPAF2, ATXN10, ATXN2, ATXN2L, AVL9, BAG3, BAG5, BAG6, BAP1, BCAR3, BCAS2, BCKDK, BCL2, BCL2A1, BCL2L1, BCL2L2, BCS1L, BET1, BIN1, BIRC6, BLM, BPNT1, BRD2, BRD4, BRF1, BTF3, BZW2, CALD1, CALM1, CAMK2D, CAMK2G, CAMLG, CANX, CAP1, CAPN1, CAPRIN1, CASP12, CAST, CAV1, CAVIN1, CBX3, CCDC47, CCDC59, CCDC86, CCHCR1, CCNL1, CCT8, CD209, CDC37, CDK12, CDK5RAP2, CDK5RAP3, CDKAL1, CDV3, CEACAM1, CEACAM5, CENPF, CEP112, CEP135, CEP170, CEP250, CEP350, CEP43, CEP44, CEP68, CEP85, CERT1, CFAP36, CGRRF1, CHAF1A, CHD7, CHEK2, CHMP2A, CHMP2B, CHMP4B, CHMP7, CHPF, CHPF2, CIAPIN1, CIP2A, CISD3, CIT, CKAP5, CLCC1, CLEC4M, CLINT1, CLIP4, CNN3, CNTRL, COBLL1, COL6A1, COLGALT1, COMT, COPB2, COPG2, COQ8B, CORIN, CPNE3, CRIP2, CRK, CRKL, CRTC3, CSDE1, CSE1L, CSNK2A2, CSNK2B, CTBP2, CTNND1, CTSB, CTSL, CTTN, CUL2, CUL4B, CUL5, CWC27, CYB5B, CYB5R3, CYP20A1, CYP4B1, CYP51A1, DAB2, DARS2, DBNL, DCAF7, DCAKD, DCTN2, DCTPP1, DDAH2, DDHD2, DDIT4L, DDRGK1, DDX1, DDX10, DDX17, DDX21, DDX3X, DDX3Y, DDX5, DDX6, DEDD2, DHRS13, DHRS9, DHX15, DHX30, DHX33, DHX36, DHX57, DHX9, DIDO1, DLGAP5, DNAJC10, DNAJC11, DNAJC19, DNAJC2, DNM1L, DNMT1, DOK1, DPH5, DPP4, DPY19L1, DPYSL2, DST, DVL1, DVL2, DVL3, DYNC1LI1, DYNC1LI2, DZANK1, DZIP1, ECD, ECSIT, EDC4, EDEM3, EEF1A1, EFHD2, EFL1, EGFR, EHBP1, EHD2, EIF2A, EIF2AK3, EIF2B3, EIF3E, EIF3F, EIF3I, EIF3M, EIF4A2, EIF4B, EIF4E2, EIF4ENIF1, EIF4G1, EIF4G2, EIF4G3, EIF4H, EIF5, ELAVL1, ELOB, ELOC, ELP4, EMC1, EMD, ENO1, ENO3, EPB41, EPHX1, EPS8L2, ERC1, ERCC6L, ERGIC1, ERLEC1, ERMP1, ERO1B, ERP44, ETFA, EXOSC2, EXOSC3, EXOSC5, EXOSC8, EYA3, EZR, F2RL1, FAF2, FAHD1, FAM114A1, FAM114A2, FAM133B, FAM13C, FAM162A, FAM184A, FAM8A1, FAM91A1, FAR2, FASTKD5, FBF1, FBLN5, FBN1, FBN2, FBXL12, FBXO22, FBXO4, FGG, FIP1L1, FKBP10, FKBP15, FKBP1A, FKBP5, FKBP7, FKBP8, FLNA, FMR1, FNDC3B, FOXRED2, FPGS, FURIN, FUS, FXR1, FYCO1, FZD6, G3BP1, G3BP2, GALNT2, GANAB, GAPVD1, GBF1, GCC1, GCC2, GCN1, GDF15, GEN1, GFER, GGCX, GGH, GHITM, GIGYF2, GLA, GLMN, GNB1, GNE, GNG5, GOLGA2, GOLGA3, GOLGA7, GOLGB1, GORASP1, GORASP2, GPAA1, GPAT3, GPX1, GPX4, GRIPAP1, GRPEL1, GSK3A, GSK3B, GSN, GSPT1, GSTP1, GTF2F2, GTF3C4, GTF3C5, H1-10, H1-2, H1-3, H2AX, HAUS6, HCLS1, HDAC2, HDLBP, HEATR3, HEATR5A, HEATR6, HECTD1, HELB, HELZ2, HGS, HID1, HINT1, HM13, HMOX1, HMOX2, HNRNPA0, HNRNPA1, HNRNPA2B1, HNRNPA3, HNRNPAB, HNRNPC, HNRNPD, HNRNPDL, HNRNPF, HNRNPH1, HNRNPH3, HNRNPK, HNRNPL, HNRNPM, HNRNPR, HNRNPU, HOMER3, HOOK1, HOXC6, HS2ST1, HS6ST2, HSBP1, HSD17B4, HSPA1A, HSPA5, HSPH1, HTRA2, HYOU1, IDE, IFIH1, IFRD1, IFTAP, IGBP1, IGF2BP1, IGF2BP3, IKBKB, IKBKE, IKBKG, IL17RA, ILF2, ILF3, ILK, IMPDH2, INF2, INHBE, INTS4, IPO5, IPO7, IPO9, IRAG1, IRF3, IRS1, IRS2, ISG15, ISLR, ISYNA1, ITGB1, ITPR3, ITPRIP, ITPRIPL1, JAKMIP1, JPT2, KANK2, KAT7, KHDRBS1, KIF11, KIF13B, KIF15, KIF2A, KIFC3, KLHL8, KMT2D, KNTC1, KPNA2, KPNA3, KPNA4, KPNB1, LARP1, LARP4, LARP4B, LARP7, LAS1L, LCP1, LDAH, LEMD3, LIMA1, LMAN1, LMAN2, LMCD1, LNPK, LOX, LPIN3, LPP, LRCH3, LRPPRC, LRRC57, LRRC59, LRRFIP1, LUC7L, LYPLA2, MACROH2A2, MAGI3, MAK16, MAP2K1, MAP4K5, MAP7D1, MAPRE2, MARCHF10, MARK1, MARK2, MARK3, MAT2A, MAT2B, MAVS, MCL1, MCM2, MCOLN2, MDN1, MEPCE, MFGE8, MIB1, MICAL2, MIF4GD, MINK1, MIPOL1, MKRN2, MKRN3, MNAT1, MOGS, MON1A, MON2, MOV10, MPHOSPH10, MPP1, MPRIP, MRE11, MRPS2, MRPS25, MRPS27, MRPS5, MSTO1, MT-CO1, MT-CO2, MT-ND4L, MTARC1, MTCH1, MTMR3, MVP, MXRA7, MYCBP2, MYH10, MYH9, MYL6, MYO18A, MYO5A, MYO9B, N4BP2L2, NAA15, NACA, NAE1, NANS, NAP1L1, NAP1L4, NARS2, NAT14, NBAS, NCK1, NCOA5, NDFIP2, NDRG1, NDUFA10, NDUFA13, NDUFAF1, NDUFAF2, NDUFB9, NEK9, NEU1, NFIX, NGDN, NGLY1, NHERF1, NIBAN1, NIN, NINL, NIPBL, NLRX1, NMB, NMT1, NOL10, NOMO3, NONO, NPC2, NPHP3, NPIPB3, NPM1, NPTX1, NSD2, NSFL1C, NT5C2, NUCLEOLIN, NUDC, NUDCD1, NUDCD2, NUDCD3, NUDT5, NUFIP2, NUMBL, NUP210, NUP214, NUP54, NUP58, NUP62, NUP88, NUP98, NUTF2, OBI1, OCIAD2, OLA1, OS9, OSBPL11, OSBPL8, OSBPL9, OTUD7B, PABPC1, PABPC4, PAK1, PAK2, PALD1, PALS1, PARD3, PARP1, PARP10, PASK, PCBP2, PCM1, PCNT, PCSK6, PCYT2, PDAP1, PDCD6IP, PDCL, PDE12, PDE4DIP, PDLIM5, PDXDC1, PDZD11, PDZD8, PEX14, PFDN5, PGRMC2, PHB1, PHB2, PIAS1, PICALM, PIGO, PIGS, PITRM1, PKMYT1, PKP2, PLAA, PLAT, PLAU, PLD3, PLEKHA5, PLEKHF1, PLEKHF2, PLEKHO1, PLIN3, PLIN4, PLOD2, PMPCA, PMPCB, PNMA2, POFUT1, POGLUT2, POGLUT3, POLA1, POLA2, POLD1, POLR2B, PON3, POR, PPA1, PPIA, PPID, PPIG, PPIH, PPIL3, PPME1, PPP1CA, PPP2R5D, PPT1, PRAF2, PREB, PRIM1, PRIM2, PRKAB1, PRKACA, PRKAR1B, PRKAR2A, PRKAR2B, PRKRA, PRMT7, PRPF31, PRR11, PRRC2B, PRRC2C, PRUNE1, PSMA2, PSMB3, PSMC2, PSMD1, PSMD4, PSMD8, PSMG1, PTBP1, PTBP2, PTGES2, PTGR3, PTK2, PTPN1, PTPN12, PTPN2, PTPN23, PUF60, PUSL1, PVR, PXN, PYCARD, QSOX2, RAB10, RAB11FIP5, RAB14, RAB18, RAB1A, RAB2A, RAB32, RAB3GAP1, RAB3GAP2, RAB3IP, RAB5C, RAB7A, RAB8A, RABGAP1, RACK1, RAE1, RAI14, RALA, RANBP2, RANGAP1, RAP1GDS1, RAPGEF2, RAPH1, RASA1, RASA3, RB1, RBM14, RBM28, RBM3, RBM41, RBMX, RBMXL2, RBX1, RCAN3, RCC1, RCHY1, RDX, REEP5, REEP6, RETREG1, RETREG2, RETREG3, RFC2, RHOA, RIC8A, RIGI, RILPL1, RINT1, RIOK2, RIPK1, RIPPLY3, RMDN2, RNF128, RNF213, RNF41, RO60, RPAP3, RPL10, RPL10A, RPL11, RPL12, RPL13, RPL13A, RPL14, RPL15, RPL17, RPL18A, RPL19, RPL21, RPL22, RPL22L1, RPL23, RPL23A, RPL24, RPL26, RPL27, RPL27A, RPL3, RPL30, RPL31, RPL35, RPL36, RPL4, RPL5, RPL7, RPL8, RPL9, RPLP1, RPP38, RPS10, RPS11, RPS12, RPS13, RPS14, RPS15, RPS15A, RPS16, RPS17, RPS18, RPS19, RPS20, RPS23, RPS24, RPS25, RPS26, RPS27A, RPS29, RPS3, RPS3A, RPS4X, RPS5, RPS6KA4, RPS7, RPS8, RPS9, RPSA, RRBP1, RRM2, RRP9, RSL24D1, RSRP1, RTCB, RTN4, RTRAF, RUFY1, RYBP, S100A11, SAAL1, SACM1L, SBF1, SBNO1, SCAP, SCARB1, SCCPDH, SCFD1, SDCBP, SDF2, SEC13, SEC22B, SEC23IP, SEC24B, SEC24D, SEC63, SECISBP2, SELENOS, SEPSECS, SERBP1, SERPING1, SETD3, SF1, SFPQ, SFSWAP, SFTPD, SGTA, SH3BP2, SH3BP4, SH3GL1, SH3KBP1, SH3PXD2B, SHQ1, SIGMAR1, SIL1, SIRT5, SKIC3, SLC1A5, SLC25A21, SLC27A2, SLC30A6, SLC30A7, SLC30A9, SLC44A2, SLC46A3, SLK, SLMAP, SLU7, SMAD3, SMAP1, SMARCB1, SMOC1, SMOX, SNAP29, SNAP47, SNCG, SND1, SNIP1, SNRNP48, SNRPD3, SNRPE, SNX1, SNX13, SNX2, SNX5, SNX6, SNX9, SPART, SPATS2, SPEN, SPTLC2, SQSTM1, SRP19, SRP54, SRP68, SRP72, SRSF1, SRSF2, SRSF3, SRSF4, SRSF7, SSB, SSR3, STAM2, STAT1, STAT4, STAT5A, STBD1, STC2, STIM2, STING1, STIP1, STK10, STK38, STOM, STOML2, STRIP1, STRN3, STRN4, STT3B, STX18, STX5, STXBP1, STXBP3, SUGT1, SUN2, SURF4, SVIL, SWAP70, SYAP1, SYNCRIP, TANC1, TAP1, TAP2, TAPT1, TARS1, TARS2, TBC1D15, TBC1D8, TBC1D8B, TBCA, TBCB, TBK1, TBKBP1, TCF12, TDRD3, TERF1, TEX2, TFEB, TFRC, THADA, THAP11, THTPA, THUMPD3, TIMM10, TIMM10B, TIMM29, TIMM50, TIMM8B, TIMM9, TIPRL, TJAP1, TJP1, TLE1, TLE3, TLE5, TLN1, TM2D3, TMED5, TMEM209, TMEM39B, TMEM97, TMOD3, TMPO, TMPRSS11A, TMPRSS11D, TMPRSS11E, TMPRSS13, TMPRSS2, TNPO1, TNPO3, TNRC6B, TNS1, TOMM70, TOR1A, TOR1AIP1, TPSAB1, TPSB2, TRAF2, TRAF3, TRAF6, TRIM46, TRIM59, TRIP4, TRIP6, TRMT1, TRPV2, TSLIG3A, TTK, TUBA4A, TUBB, TUBB2A, TUBB4A, TUBB6, TUBGCP2, TUBGCP3, TWF2, TXN, TXNL1, TYSND1, UBA2, UBAP2, UBAP2L, UBB, UBC, UBE2I, UBE2J1, UBE3A, UBE4A, UBR1, UBXN1, UBXN4, UBXN8, UGGT2, UGP2, UHRF1, UPF1, URB1, USE1, USP10, USP13, USP15, USP28, USP4, USP47, USP54, USP7, UTP20, UTP3, VANGL1, VAPA, VAPB, VASH1, VCPIP1, VDAC1, VIM, VKORC1, VMA12, VPS11, VPS36, VPS39, VRK2, WASHC4, WDR44, WFS1, WIPI1, WIPI2, WWC2, WWOX, XDH, XPA, XPNPEP3, XPO1, XRCC5, XRCC6, YAE1, YAP1, YBX1, YBX3, YIF1A, YKT6, YTHDF1, YTHDF2, YTHDF3, YWHAE, ZC2HC1A, ZC3H15, ZC3H18, ZC3H7A, ZCCHC3, ZDHHC5, ZFYVE1, ZNF318, ZNF410, ZNF443, ZNF503, ZYG11B, ZYX
Column: 12967_2020_2480_MOESM1_ESM.xlsx-Table_S1-CELLULAR_PROTEIN_Uniprot; 12967_2020_2480_MOESM1_ESM.xlsx-Table_S2-CELLULAR_PROTEIN_Uniprot; 12967_2020_2480_MOESM1_ESM.xlsx-Table_S7-ALL_DATASET
Caption: database was interrogated to collect virus-host interaction data for the following coronaviruses: HCoV-NL63, HCoV-229E, HCoV-HKU**1**  Additional file 1. Table S1: Complete list of coronavirus-host interaction data retrieved from literature. Table S2: Consolidated, non-redundant list of coronavirus-host protein-protein interactions. Table S3: Number of interactions identified for each coronavirus. Table S4: List of interactions reported multiple times accross different coronaviruses (i.e. orthologous interactions). Table S5: Matrix of host proteins interacting with multiple coronaviruses. Table S6: Host proteins present in enriched KEGG pathways from Table 1c. Table S7: Consolidated, non-redundant list of host proteins present in Table S1 with or without interactors of S (left and right columns, respectively)

Genes (50): ACE2, ANPEP, CTSB, CTSL, DDX1, DDX21, DHX9, EEF1A1, EIF3F, EIF4E2, FURIN, G3BP1, G3BP2, GIGYF2, GSK3A, GSK3B, HNRNPA1, HNRNPU, IRF3, ISG15, LARP1, MARK3, MOV10, MYH9, NUCLEOLIN, PABPC1, PABPC4, POLD1, POR, PRKRA, RCHY1, RPL26, RPS13, RPS19, RPS9, SLC1A5, STING1, TBK1, TMPRSS11D, TMPRSS2, TRAF3, TSLIG3A, TUBA4A, TUBB2A, TUBB4A, TUBB6, UPF1, XRCC5, XRCC6, YBX1
Column: 12967_2020_2480_MOESM1_ESM.xlsx-Table_S4-CELLULAR_PROTEIN_Uniprot

Genes (105): ACE2, ANPEP, AP3B1, ATXN2L, BTF3, BZW2, CKAP5, CLCC1, CSDE1, CTSB, CTSL, CYB5R3, DDX1, DDX21, DDX5, DHX9, DNM1L, EEF1A1, EIF2A, EIF3F, EIF4B, EIF4E2, EZR, FLNA, FURIN, FUS, G3BP1, G3BP2, GIGYF2, GSK3A, GSK3B, HDLBP, HECTD1, HNRNPA1, HNRNPD, HNRNPF, HNRNPU, IFIH1, IGF2BP1, IKBKB, IKBKE, IRF3, ISG15, KPNA3, KPNB1, LARP1, MARK1, MARK2, MARK3, MEPCE, MOV10, MYH9, NUCLEOLIN, PABPC1, PABPC4, PDE4DIP, POLD1, POLR2B, POR, PRKAR2B, PRKRA, RAB5C, RBM14, RCHY1, RIGI, RPL13A, RPL26, RPS13, RPS17, RPS19, RPS9, RTN4, SDCBP, SERBP1, SGTA, SLC1A5, SMOC1, SNAP47, SPART, SRP54, SSB, STING1, STOML2, SYNCRIP, TANC1, TBCB, TBK1, TMPRSS11D, TMPRSS2, TRAF3, TSLIG3A, TUBA4A, TUBB2A, TUBB4A, TUBB6, UBAP2, UBAP2L, UBXN8, UPF1, USP10, VPS36, XRCC5, XRCC6, YBX1, YTHDF2
Column: 12967_2020_2480_MOESM1_ESM.xlsx-Table_S5-Unnamed_0

Genes (60): MRPS2, MRPS5, RPL10, RPL10A, RPL11, RPL12, RPL13, RPL13A, RPL14, RPL15, RPL17, RPL18A, RPL19, RPL21, RPL22, RPL22L1, RPL23, RPL23A, RPL24, RPL26, RPL27, RPL27A, RPL3, RPL30, RPL31, RPL35, RPL36, RPL4, RPL5, RPL7, RPL8, RPL9, RPLP1, RPS10, RPS11, RPS12, RPS13, RPS14, RPS15, RPS15A, RPS16, RPS17, RPS18, RPS19, RPS20, RPS23, RPS24, RPS25, RPS26, RPS27A, RPS29, RPS3, RPS3A, RPS4X, RPS5, RPS7, RPS8, RPS9, RPSA, RSL24D1
Column: 12967_2020_2480_MOESM1_ESM.xlsx-Table_S6-ENRICHED_KEGG_PATHWAYS

Genes (43): AGAP1, AGAP3, AP2A2, AP2M1, ARAP1, ARF6, ARFGAP1, ARFGAP2, ASAP1, BIN1, CAV1, CHMP2A, CHMP2B, CHMP4B, CHMP7, DAB2, EGFR, EHD2, GBF1, HGS, HSPA1A, PARD3, PDCD6IP, RAB10, RAB11FIP5, RAB5C, RAB7A, RAB8A, RHOA, RNF41, RUFY1, SH3GL1, SH3KBP1, SMAD3, SMAP1, SNX1, SNX2, SNX5, SNX6, STAM2, TFRC, TRAF6, VPS36
Column: 12967_2020_2480_MOESM1_ESM.xlsx-Table_S6-Unnamed_1

Genes (37): ATF6, BCL2, CANX, CAPN1, CASP12, DNAJC10, EDEM3, EIF2AK3, ERLEC1, ERO1B, GANAB, HSPA1A, HSPA5, HSPH1, HYOU1, LMAN1, LMAN2, MOGS, NGLY1, NSFL1C, OS9, PLAA, PREB, RBX1, RRBP1, SEC13, SEC24B, SEC24D, SEC63, SELENOS, SIL1, SSR3, STT3B, TRAF2, UBE2J1, UGGT2, WFS1
Column: 12967_2020_2480_MOESM1_ESM.xlsx-Table_S6-Unnamed_2

Genes (33): ALYREF, EEF1A1, EIF2B3, EIF3E, EIF3F, EIF3I, EIF4A2, EIF4B, EIF4E2, EIF4G1, EIF4G2, EIF4G3, EIF5, FMR1, FXR1, KPNB1, NUP210, NUP214, NUP54, NUP58, NUP62, NUP88, NUP98, PABPC1, PABPC4, RAE1, RANBP2, RANGAP1, RPP38, SEC13, UBE2I, UPF1, XPO1
Column: 12967_2020_2480_MOESM1_ESM.xlsx-Table_S6-Unnamed_3

Genes (26): ACTB, ATP6AP1, ATP6V1A, ATP6V1G1, CANX, CD209, CLEC4M, CTSL, DYNC1LI1, DYNC1LI2, HGS, ITGB1, RAB5C, RAB7A, SCARB1, SEC22B, SFTPD, STX18, TAP1, TAP2, TFRC, TUBA4A, TUBB, TUBB2A, TUBB4A, TUBB6
Column: 12967_2020_2480_MOESM1_ESM.xlsx-Table_S6-Unnamed_4

Genes (24): ALYREF, BCAS2, DDX5, DHX15, HNRNPA1, HNRNPA3, HNRNPC, HNRNPK, HNRNPM, HNRNPU, HSPA1A, PPIH, PRPF31, PUF60, RBMX, RBMXL2, SLU7, SNRPD3, SNRPE, SRSF1, SRSF2, SRSF3, SRSF4, SRSF7
Column: 12967_2020_2480_MOESM1_ESM.xlsx-Table_S6-Unnamed_5

Genes (16): DDX3X, IFIH1, IKBKB, IKBKE, IKBKG, IRF3, ISG15, MAVS, NLRX1, RIGI, RIPK1, TBK1, TBKBP1, TRAF2, TRAF3, TRAF6
Column: 12967_2020_2480_MOESM1_ESM.xlsx-Table_S6-Unnamed_6

Genes (1106): AACS, AAK1, AAR2, AASS, AATF, ABCC1, ABHD16A, ABHD17A, ABR, ACAD9, ACADM, ACBD3, ACBD5, ACSL3, ACSL5, ACTB, ACTN2, ACTN4, ADA, ADAM9, ADAMTS1, ADAMTSL3, ADD3, ADK, ADNP, AFDN, AGAP1, AGAP3, AGFG1, AGO2, AGPS, AHNAK, AKAP8, AKAP8L, AKAP9, ALB, ALDH3A2, ALG11, ALG5, ALG8, ALYREF, ANAPC1, ANKLE2, ANKRD11, ANKRD17, ANO6, AP1G1, AP1M1, AP2A2, AP2M1, AP3B1, APBA3, APBB2, APOBEC3C, APOBEC3F, APOBEC3H, APOBR, ARAP1, ARF6, ARFGAP1, ARFGAP2, ARFIP1, ARHGAP1, ARHGAP35, ARHGAP5, ARHGDIB, ARHGEF18, ARL4D, ARL6IP6, ARPIN, AS3MT, ASAP1, ASCC3, ASPSCR1, ATAD2B, ATE1, ATF5, ATF6, ATG2B, ATP13A3, ATP1B1, ATP2B4, ATP5MG, ATP6AP1, ATP6V1A, ATP6V1G1, ATPAF2, ATXN10, ATXN2, ATXN2L, AVL9, BAG3, BAG5, BAG6, BAP1, BCAR3, BCAS2, BCKDK, BCL2, BCL2A1, BCL2L1, BCL2L2, BCS1L, BET1, BIN1, BIRC6, BLM, BPNT1, BRD2, BRD4, BRF1, BTF3, BZW2, CALD1, CALM1, CAMK2D, CAMK2G, CAMLG, CANX, CAP1, CAPN1, CAPRIN1, CASP12, CAST, CAV1, CAVIN1, CBX3, CCDC47, CCDC59, CCDC86, CCHCR1, CCNL1, CCT8, CDC37, CDK12, CDK5RAP2, CDK5RAP3, CDKAL1, CDV3, CENPF, CEP112, CEP135, CEP170, CEP250, CEP350, CEP43, CEP44, CEP68, CEP85, CERT1, CFAP36, CGRRF1, CHAF1A, CHD7, CHEK2, CHMP2A, CHMP2B, CHMP4B, CHMP7, CHPF, CHPF2, CIAPIN1, CIP2A, CISD3, CIT, CKAP5, CLCC1, CLINT1, CLIP4, CNN3, CNTRL, COBLL1, COL6A1, COLGALT1, COMT, COPB2, COPG2, COQ8B, CPNE3, CRIP2, CRK, CRKL, CRTC3, CSDE1, CSE1L, CSNK2A2, CSNK2B, CTBP2, CTNND1, CTTN, CUL2, CUL4B, CUL5, CWC27, CYB5B, CYB5R3, CYP20A1, CYP4B1, CYP51A1, DAB2, DARS2, DBNL, DCAF7, DCAKD, DCTN2, DCTPP1, DDAH2, DDHD2, DDIT4L, DDRGK1, DDX1, DDX10, DDX17, DDX21, DDX3X, DDX3Y, DDX5, DDX6, DEDD2, DHRS13, DHRS9, DHX15, DHX30, DHX33, DHX36, DHX57, DHX9, DIDO1, DLGAP5, DNAJC10, DNAJC11, DNAJC19, DNAJC2, DNM1L, DNMT1, DOK1, DPH5, DPY19L1, DPYSL2, DST, DVL1, DVL2, DVL3, DYNC1LI1, DYNC1LI2, DZANK1, DZIP1, ECD, ECSIT, EDC4, EDEM3, EEF1A1, EFHD2, EFL1, EHBP1, EHD2, EIF2A, EIF2AK3, EIF2B3, EIF3E, EIF3F, EIF3I, EIF3M, EIF4A2, EIF4B, EIF4E2, EIF4ENIF1, EIF4G1, EIF4G2, EIF4G3, EIF4H, EIF5, ELAVL1, ELOB, ELOC, ELP4, EMC1, EMD, ENO1, ENO3, EPB41, EPHX1, EPS8L2, ERC1, ERCC6L, ERGIC1, ERLEC1, ERMP1, ERO1B, ERP44, ETFA, EXOSC2, EXOSC3, EXOSC5, EXOSC8, EYA3, EZR, F2RL1, FAF2, FAHD1, FAM114A1, FAM114A2, FAM133B, FAM13C, FAM162A, FAM184A, FAM8A1, FAM91A1, FAR2, FASTKD5, FBF1, FBLN5, FBN1, FBN2, FBXL12, FBXO22, FBXO4, FGG, FIP1L1, FKBP10, FKBP15, FKBP1A, FKBP5, FKBP7, FKBP8, FLNA, FMR1, FNDC3B, FOXRED2, FPGS, FUS, FXR1, FYCO1, FZD6, G3BP1, G3BP2, GALNT2, GANAB, GAPVD1, GBF1, GCC1, GCC2, GCN1, GDF15, GEN1, GFER, GGCX, GGH, GHITM, GIGYF2, GLA, GLMN, GNB1, GNE, GNG5, GOLGA2, GOLGA3, GOLGB1, GORASP1, GORASP2, GPAA1, GPAT3, GPX1, GPX4, GRIPAP1, GRPEL1, GSK3A, GSK3B, GSN, GSPT1, GSTP1, GTF2F2, GTF3C4, GTF3C5, H1-10, H1-2, H1-3, H2AX, HAUS6, HCLS1, HDAC2, HDLBP, HEATR3, HEATR5A, HEATR6, HECTD1, HELB, HELZ2, HGS, HID1, HINT1, HM13, HMOX1, HMOX2, HNRNPA0, HNRNPA1, HNRNPA2B1, HNRNPA3, HNRNPAB, HNRNPC, HNRNPD, HNRNPDL, HNRNPF, HNRNPH1, HNRNPH3, HNRNPK, HNRNPL, HNRNPM, HNRNPR, HNRNPU, HOMER3, HOOK1, HOXC6, HS2ST1, HS6ST2, HSBP1, HSD17B4, HSPA1A, HSPH1, HTRA2, HYOU1, IDE, IFIH1, IFRD1, IFTAP, IGBP1, IGF2BP1, IGF2BP3, IKBKB, IKBKE, IKBKG, IL17RA, ILF2, ILF3, ILK, IMPDH2, INF2, INHBE, INTS4, IPO5, IPO7, IPO9, IRAG1, IRF3, IRS1, IRS2, ISG15, ISLR, ISYNA1, ITGB1, ITPR3, ITPRIP, ITPRIPL1, JAKMIP1, JPT2, KANK2, KAT7, KHDRBS1, KIF11, KIF13B, KIF15, KIF2A, KIFC3, KLHL8, KMT2D, KNTC1, KPNA2, KPNA3, KPNA4, KPNB1, LARP1, LARP4, LARP4B, LARP7, LAS1L, LCP1, LDAH, LEMD3, LIMA1, LMAN1, LMAN2, LMCD1, LNPK, LOX, LPIN3, LPP, LRCH3, LRPPRC, LRRC57, LRRC59, LRRFIP1, LUC7L, LYPLA2, MACROH2A2, MAGI3, MAK16, MAP2K1, MAP4K5, MAP7D1, MAPRE2, MARCHF10, MARK1, MARK2, MARK3, MAT2A, MAT2B, MAVS, MCL1, MCM2, MCOLN2, MDN1, MEPCE, MFGE8, MIB1, MICAL2, MIF4GD, MINK1, MIPOL1, MKRN2, MKRN3, MNAT1, MOGS, MON1A, MON2, MOV10, MPHOSPH10, MPP1, MPRIP, MRE11, MRPS2, MRPS25, MRPS27, MRPS5, MSTO1, MT-CO1, MT-CO2, MT-ND4L, MTARC1, MTCH1, MTMR3, MVP, MXRA7, MYCBP2, MYH10, MYH9, MYL6, MYO18A, MYO5A, MYO9B, N4BP2L2, NAA15, NACA, NAE1, NANS, NAP1L1, NAP1L4, NARS2, NAT14, NBAS, NCK1, NCOA5, NDFIP2, NDRG1, NDUFA10, NDUFA13, NDUFAF1, NDUFAF2, NDUFB9, NEK9, NEU1, NFIX, NGDN, NGLY1, NHERF1, NIBAN1, NIN, NINL, NIPBL, NLRX1, NMB, NMT1, NOL10, NOMO3, NONO, NPC2, NPHP3, NPIPB3, NPM1, NPTX1, NSD2, NSFL1C, NT5C2, NUCLEOLIN, NUDC, NUDCD1, NUDCD2, NUDCD3, NUDT5, NUFIP2, NUMBL, NUP210, NUP214, NUP54, NUP58, NUP62, NUP88, NUP98, NUTF2, OBI1, OCIAD2, OLA1, OS9, OSBPL11, OSBPL8, OSBPL9, OTUD7B, PABPC1, PABPC4, PAK1, PAK2, PALD1, PALS1, PARD3, PARP1, PARP10, PASK, PCBP2, PCM1, PCNT, PCSK6, PCYT2, PDAP1, PDCD6IP, PDCL, PDE12, PDE4DIP, PDLIM5, PDXDC1, PDZD11, PDZD8, PEX14, PFDN5, PGRMC2, PHB1, PHB2, PIAS1, PICALM, PIGO, PIGS, PITRM1, PKMYT1, PKP2, PLAA, PLAT, PLAU, PLD3, PLEKHA5, PLEKHF1, PLEKHF2, PLEKHO1, PLIN3, PLIN4, PLOD2, PMPCA, PMPCB, PNMA2, POFUT1, POGLUT2, POGLUT3, POLA1, POLA2, POLD1, POLR2B, PON3, POR, PPA1, PPIA, PPID, PPIG, PPIH, PPIL3, PPME1, PPP1CA, PPP2R5D, PPT1, PRAF2, PREB, PRIM1, PRIM2, PRKAB1, PRKACA, PRKAR1B, PRKAR2A, PRKAR2B, PRKRA, PRMT7, PRPF31, PRR11, PRRC2B, PRRC2C, PRUNE1, PSMA2, PSMB3, PSMC2, PSMD1, PSMD4, PSMD8, PSMG1, PTBP1, PTBP2, PTGES2, PTGR3, PTK2, PTPN1, PTPN12, PTPN2, PTPN23, PUF60, PUSL1, PVR, PXN, PYCARD, QSOX2, RAB10, RAB11FIP5, RAB14, RAB18, RAB1A, RAB2A, RAB32, RAB3GAP1, RAB3GAP2, RAB3IP, RAB5C, RAB7A, RAB8A, RABGAP1, RACK1, RAE1, RAI14, RALA, RANBP2, RANGAP1, RAP1GDS1, RAPGEF2, RAPH1, RASA1, RASA3, RB1, RBM14, RBM28, RBM3, RBM41, RBMX, RBMXL2, RBX1, RCAN3, RCC1, RCHY1, RDX, REEP5, REEP6, RETREG1, RETREG2, RETREG3, RFC2, RHOA, RIC8A, RIGI, RILPL1, RINT1, RIOK2, RIPK1, RIPPLY3, RMDN2, RNF128, RNF213, RNF41, RO60, RPAP3, RPL10, RPL10A, RPL11, RPL12, RPL13, RPL13A, RPL14, RPL15, RPL17, RPL18A, RPL19, RPL21, RPL22, RPL22L1, RPL23, RPL23A, RPL24, RPL26, RPL27, RPL27A, RPL3, RPL30, RPL31, RPL35, RPL36, RPL4, RPL5, RPL7, RPL8, RPL9, RPLP1, RPP38, RPS10, RPS11, RPS12, RPS13, RPS14, RPS15, RPS15A, RPS16, RPS17, RPS18, RPS19, RPS20, RPS23, RPS24, RPS25, RPS26, RPS27A, RPS29, RPS3, RPS3A, RPS4X, RPS5, RPS6KA4, RPS7, RPS8, RPS9, RPSA, RRBP1, RRM2, RRP9, RSL24D1, RSRP1, RTCB, RTN4, RTRAF, RUFY1, RYBP, S100A11, SAAL1, SACM1L, SBF1, SBNO1, SCAP, SCARB1, SCCPDH, SCFD1, SDCBP, SDF2, SEC13, SEC22B, SEC23IP, SEC24B, SEC24D, SEC63, SECISBP2, SELENOS, SEPSECS, SERBP1, SERPING1, SETD3, SF1, SFPQ, SFSWAP, SGTA, SH3BP2, SH3BP4, SH3GL1, SH3KBP1, SH3PXD2B, SHQ1, SIGMAR1, SIL1, SIRT5, SKIC3, SLC1A5, SLC25A21, SLC27A2, SLC30A6, SLC30A7, SLC30A9, SLC44A2, SLC46A3, SLK, SLMAP, SLU7, SMAD3, SMAP1, SMARCB1, SMOC1, SMOX, SNAP29, SNAP47, SNCG, SND1, SNIP1, SNRNP48, SNRPD3, SNRPE, SNX1, SNX13, SNX2, SNX5, SNX6, SNX9, SPART, SPATS2, SPEN, SPTLC2, SQSTM1, SRP19, SRP54, SRP68, SRP72, SRSF1, SRSF2, SRSF3, SRSF4, SRSF7, SSB, SSR3, STAM2, STAT1, STAT4, STAT5A, STBD1, STC2, STIM2, STING1, STIP1, STK10, STK38, STOM, STOML2, STRIP1, STRN3, STRN4, STT3B, STX18, STX5, STXBP1, STXBP3, SUGT1, SUN2, SURF4, SVIL, SWAP70, SYAP1, SYNCRIP, TANC1, TAP1, TAP2, TAPT1, TARS1, TARS2, TBC1D15, TBC1D8, TBC1D8B, TBCA, TBCB, TBK1, TBKBP1, TCF12, TDRD3, TERF1, TEX2, TFEB, TFRC, THADA, THAP11, THTPA, THUMPD3, TIMM10, TIMM10B, TIMM29, TIMM50, TIMM8B, TIMM9, TIPRL, TJAP1, TJP1, TLE1, TLE3, TLE5, TLN1, TM2D3, TMED5, TMEM209, TMEM39B, TMEM97, TMOD3, TMPO, TNPO1, TNPO3, TNRC6B, TNS1, TOMM70, TOR1A, TOR1AIP1, TPSAB1, TPSB2, TRAF2, TRAF3, TRAF6, TRIM46, TRIM59, TRIP4, TRIP6, TRMT1, TRPV2, TSLIG3A, TTK, TUBB, TUBGCP2, TUBGCP3, TWF2, TXN, TXNL1, TYSND1, UBA2, UBAP2, UBAP2L, UBB, UBC, UBE2I, UBE2J1, UBE3A, UBE4A, UBR1, UBXN4, UBXN8, UGGT2, UGP2, UHRF1, UPF1, URB1, USE1, USP10, USP13, USP15, USP28, USP4, USP47, USP54, USP7, UTP20, UTP3, VANGL1, VAPA, VAPB, VASH1, VCPIP1, VDAC1, VIM, VKORC1, VMA12, VPS11, VPS36, VPS39, VRK2, WASHC4, WDR44, WFS1, WIPI1, WIPI2, WWC2, WWOX, XDH, XPA, XPNPEP3, XPO1, XRCC5, XRCC6, YAE1, YAP1, YBX1, YBX3, YIF1A, YKT6, YTHDF1, YTHDF2, YTHDF3, YWHAE, ZC2HC1A, ZC3H15, ZC3H18, ZC3H7A, ZCCHC3, ZFYVE1, ZNF318, ZNF410, ZNF443, ZNF503, ZYG11B, ZYX
Column: 12967_2020_2480_MOESM1_ESM.xlsx-Table_S7-ALL_DATASET_EXCEPT_INTERACTORS_OF_S_SPIKE

Paper: PMC7432461
